Paper: PMC5216813
Source: Rummagene, which extracts columns of genes from supplementary tables. Genes are given as human symbols even where the study used another organism, and not in the table's order.

Column: oncotarget-07-46509.nxml--Unnamed_0; oncotarget-07-46509.nxml--Enzyme; oncotarget-07-46509-s002.docx-1-Unnamed_0; oncotarget-07-46509-s002.docx-2-Unnamed_0; oncotarget-07-46509-s002.docx-3-Unnamed_0; and 3 more
Caption: Monoclonal antibodies to individual oxysterol metabolising enzymes (CYP2R1, CYP**7**)  Peptide sequences used as immunogens to generate monoclonal antibodiesCYP2R1CYP7B1CYP8B1CYP27A1CYP39A1CYP46A1CYP51A1
Genes (7): CYP8B1 CYP27A1 CYP46A1 CYP39A1 CYP2R1 CYP51A1 CYP7B1
